Gene lists read by software from the paper's tables and supplementary files (Rummagene). Names were converted to human gene symbols, whatever the organism studied; row order is not kept.

Genes (10): ALDH1A1, ALDH1A3, ARG1, FN1, LGALS3, ODC1, SOX2, SPP1, SRGN, THBS1
Column: ADVS-13-e12508-s001.xlsx-Sheet1-Unnamed_1

Paper: PMC12884752
